Paper: PMC9026485
Source: Rummagene, which extracts columns of genes from supplementary tables. Genes are given as human symbols even where the study used another organism, and not in the table's order.

Column: pharmaceutics-14-00783.nxml--Independent_Variables
Caption: the composition and the actual values were included in the design, as shown in **Table 2**  Composition of AGN-PLHNPs obtained from the 33-BBD, with actual and predicted experimental values of their respective responsesRunsF1F2F3F4F5F6F7F8F9F10F11F12F13F14F15
Genes (10): F3 ATP5PF F10 F11 F8 F5 F7 F12 F9 F2
